Paper: PMC12894743
Source: Rummagene, which extracts columns of genes from supplementary tables. Genes are given as human symbols even where the study used another organism, and not in the table's order.

Column: 41467_2025_68274_MOESM1_ESM.pdf-1-Subunit
Genes (43): MT-ND1 MT-ND2 MT-ND3 MT-ND4 MT-ND4L MT-ND5 MT-ND6 NDUFA1 NDUFA10 NDUFA11 NDUFA12 NDUFA13 NDUFA2 NDUFA3 NDUFA5 NDUFA6 NDUFA7 NDUFA8 NDUFA9 NDUFB1 NDUFB10 NDUFB11 NDUFB2 NDUFB3 NDUFB4 NDUFB5 NDUFB6 NDUFB7 NDUFB8 NDUFB9 NDUFC1 NDUFC2 NDUFS1 NDUFS2 NDUFS3 NDUFS4 NDUFS5 NDUFS6 NDUFS7 NDUFS8 NDUFV1 NDUFV2 NDUFV3

Column: 41467_2025_68274_MOESM1_ESM.pdf-3-Gene_name
Genes (14): COX5A COX5B COX6A1 COX6B1 COX6C COX7A2 COX7B COX7C COX8A COXFA4 HIGD2A MT-CO1 MT-CO2 MT-CO3

Column: 41467_2025_68274_MOESM1_ESM.pdf-4-Target
Genes (12): COX14 COX4I1 COX5B COX6A1 COXFA4 HIGD2A MT-CO1 MT-CO2 MT-CO3 TOMM20 UQCRC2 VDAC1
